Paper: PMC10626789
Gene lists read by software from the paper's tables and supplementary files (Rummagene). Names were converted to human gene symbols, whatever the organism studied; row order is not kept.

Column: 40001_2023_1477_MOESM1_ESM.txt--Term
Caption: uploaded the list of differentially expressed genes to DAVID online analytic system and obtained **1**  Additional file 1. Potential functionally interfered transcription factors predicted by DAVID
Genes (78): AHR, ARID5B, ATF6, BACH1, BACH2, BPTF, CCDC6, CDC5L, CEBPA, CEBPB, CREB1, DDIT3, EGR2, EN1, FOXA2, FOXC1, FOXD1, FOXD3, FOXF2, FOXI1, FOXJ2, FOXL1, FOXO1, FOXO3, FOXQ1, GATA3, GATA6, GFI1, HLF, HMX1, HNF1A, HOXA3, HSF1, HSF2, IKZF1, IRF1, IRF2, IRF7, JUN, KLF12, LHX3, MEF2A, MEIS1, MSX1, MYB, MYCN, MYOD1, MZF1, NF1, NFE2, NFE2L1, NFIL3, PAX3, PAX4, PAX6, PBX1, PLXNA2, POU3F2, POU6F1, PPARA, PPARG, REPIN1, REST, RFX1, SOAT1, SOX5, SPZ1, SREBF1, SRF, STAT1, STAT5A, STAT5B, TBP, TCF3, TP53, VSX2, ZEB1, ZIC2

Column: 40001_2023_1477_MOESM2_ESM.xlsx-Sheet0-Gene_Names_primary
Caption: uploaded the list of differentially expressed genes to DAVID online analytic system and obtained 1**2**  Additional file 2. Tanshinone IIA targets predicted by Pharmmapper
Genes (246): ABL1, ABO, ACADM, ADAM17, ADAM33, ADH1C, ADH5, ADK, AKR1B1, AKR1C1, AKR1C2, AKR1C3, AKT2, ALB, AMD1, AMY1A, AMY1B, AMY1C, ANG, ANXA5, APOA2, AR, ARG1, AURKA, BACE1, BCAT2, BCHE, BCL2L1, BHMT, BIRC7, BLVRB, BMP2, BST1, BTK, CA2, CASP1, CASP3, CBR1, CBS, CCNA2, CCNT1, CDK2, CDK5R1, CDK6, CES1, CFB, CFD, CHEK1, CRABP2, CTNNA1, CTSB, CTSF, CTSK, CTSS, CYP2C8, CYP2C9, DAPK1, DCK, DHFR, DHODH, DPEP1, DPP4, DTYMK, DUSP6, DUT, EGFR, EIF4E, ELANE, EPHB4, EPHX2, ERBB4, ESR1, ESRRA, ESRRG, F10, F11, F2, FABP3, FABP4, FABP6, FABP7, FDPS, FECH, FGFR1, FGFR2, FGG, FKBP1A, FKBP1B, FKBP3, FNTA, GART, GC, GCK, GLO1, GM2A, GPI, GRB2, GSK3B, GSR, GSTA1, GSTA3, GSTP1, GSTT2B, HADH, HCK, HDAC8, HMGCR, HMOX1, HNF4G, HNMT, HPN, HRAS, HSD11B1, HSD17B1, HSP90AA1, HSP90AB1, IGF1, IGF1R, IL2, IMPDH2, INSR, ITGAL, ITK, IVD, JAK2, JAK3, KAT2B, KDR, KIF11, KIT, LCK, LCN2, LTA4H, MAOB, MAP2K1, MAPK1, MAPK10, MAPK14, MAPK8, MAPKAPK2, MDM2, MET, MIF, MME, MMP12, MMP13, MMP2, MMP3, MMP7, MMP8, MMP9, MTAP, MTHFD1, NOS2, NOS3, NQO1, NR1H2, NR1H3, NR1H4, NR1I2, NR1I3, NR3C1, NR3C2, NT5M, OAT, PADI4, PAPSS1, PARP1, PCK1, PCTP, PDE3B, PDE4B, PDE4D, PDE5A, PDK2, PDPK1, PGF, PGR, PIK3CG, PIK3R1, PIM1, PLA2G10, PLA2G2A, PLAU, PNMT, PPARA, PPARD, PPARG, PPIA, PPP1CC, PPP5C, PRKACA, PRKCQ, PROCR, PTPN1, PTPN11, PYGL, RAB5A, RAP2A, RARA, RARB, RARG, RBP4, REN, RFK, RORA, RXRA, RXRB, S100A9, SDS, SEC14L2, SERPINA1, SETD7, SHBG, SHMT1, SOD2, SORD, SRC, STAT1, STS, SULT1A1, SULT1E1, SULT2A1, SULT2B1, SYK, TEK, TGFB2, TGFBR1, TGM3, THRA, THRB, TK1, TNNC1, TPH1, TPSB2, TRAPPC3, TRDMT1, TTPA, TTR, TYMS, UCK2, VDR, WAS, XIAP, YARS1, ZAP70

Column: 40001_2023_1477_MOESM3_ESM.txt--elements
Caption: to get the transcription factors that Tanshinone IIA most possibly interacted with, and obtained **3**  Additional file 3. Transcription factors predicted to be interfered with Tanshinone IIA
Genes (321): ABL1, ABO, ACADM, ADAM17, ADAM33, ADH1C, ADH5, ADK, AHR, AKR1B1, AKR1C1, AKR1C2, AKR1C3, AKT2, ALB, AMD1, AMY1A, AMY1B, AMY1C, ANG, ANXA5, APOA2, AR, ARG1, ARID5B, ATF6, AURKA, BACE1, BACH1, BACH2, BCAT2, BCHE, BCL2L1, BHMT, BIRC7, BLVRB, BMP2, BPTF, BST1, BTK, CA2, CASP1, CASP3, CBR1, CBS, CCDC6, CCNA2, CCNT1, CDC5L, CDK2, CDK5R1, CDK6, CEBPA, CEBPB, CES1, CFB, CFD, CHEK1, CRABP2, CREB1, CTNNA1, CTSB, CTSF, CTSK, CTSS, CYP2C8, CYP2C9, DAPK1, DCK, DDIT3, DHFR, DHODH, DPEP1, DPP4, DTYMK, DUSP6, DUT, EGFR, EGR2, EIF4E, ELANE, EN1, EPHB4, EPHX2, ERBB4, ESR1, ESRRA, ESRRG, F10, F11, F2, FABP3, FABP4, FABP6, FABP7, FDPS, FECH, FGFR1, FGFR2, FGG, FKBP1A, FKBP1B, FKBP3, FNTA, FOXA2, FOXC1, FOXD1, FOXD3, FOXF2, FOXI1, FOXJ2, FOXL1, FOXO1, FOXO3, FOXQ1, GART, GATA3, GATA6, GC, GCK, GFI1, GLO1, GM2A, GPI, GRB2, GSK3B, GSR, GSTA1, GSTA3, GSTP1, GSTT2B, HADH, HCK, HDAC8, HLF, HMGCR, HMOX1, HMX1, HNF1A, HNF4G, HNMT, HOXA3, HPN, HRAS, HSD11B1, HSD17B1, HSF1, HSF2, HSP90AA1, HSP90AB1, IGF1, IGF1R, IKZF1, IL2, IMPDH2, INSR, IRF1, IRF2, IRF7, ITGAL, ITK, IVD, JAK2, JAK3, JUN, KAT2B, KDR, KIF11, KIT, KLF12, LCK, LCN2, LHX3, LTA4H, MAOB, MAP2K1, MAPK1, MAPK10, MAPK14, MAPK8, MAPKAPK2, MDM2, MEF2A, MEIS1, MET, MIF, MME, MMP12, MMP13, MMP2, MMP3, MMP7, MMP8, MMP9, MSX1, MTAP, MTHFD1, MYB, MYCN, MYOD1, MZF1, NF1, NFE2, NFE2L1, NFIL3, NOS2, NOS3, NQO1, NR1H2, NR1H3, NR1H4, NR1I2, NR1I3, NR3C1, NR3C2, NT5M, OAT, PADI4, PAPSS1, PARP1, PAX3, PAX4, PAX6, PBX1, PCK1, PCTP, PDE3B, PDE4B, PDE4D, PDE5A, PDK2, PDPK1, PGF, PGR, PIK3CG, PIK3R1, PIM1, PLA2G10, PLA2G2A, PLAU, PLXNA2, PNMT, POU3F2, POU6F1, PPARA, PPARD, PPARG, PPIA, PPP1CC, PPP5C, PRKACA, PRKCQ, PROCR, PTPN1, PTPN11, PYGL, RAB5A, RAP2A, RARA, RARB, RARG, RBP4, REN, REPIN1, REST, RFK, RFX1, RORA, RXRA, RXRB, S100A9, SDS, SEC14L2, SERPINA1, SETD7, SHBG, SHMT1, SOAT1, SOD2, SORD, SOX5, SPZ1, SRC, SREBF1, SRF, STAT1, STAT5A, STAT5B, STS, SULT1A1, SULT1E1, SULT2A1, SULT2B1, SYK, TBP, TCF3, TEK, TGFB2, TGFBR1, TGM3, THRA, THRB, TK1, TNNC1, TP53, TPH1, TPSB2, TRAPPC3, TRDMT1, TTPA, TTR, TYMS, UCK2, VDR, VSX2, WAS, XIAP, YARS1, ZAP70, ZEB1, ZIC2
